Paper: PMC4251850 (part 2 of 5)
Source: Rummagene, which extracts columns of genes from supplementary tables. Genes are given as human symbols even where the study used another organism, and not in the table's order.

Column: 12953_2014_50_MOESM2_ESM.xlsx-2_data_compilation-Gene_symbol_Panc1_or_HPDE_30µg_samples
Genes (2427): A2M, A2ML1, AAAS, AAMDC, AARD, AARS1, AARS2, AARSD1, AASDHPPT, ABCA13, ABCC1, ABCC3, ABCC4, ABCC9, ABCE1, ABCF2, ABCG2, ABHD10, ABHD14B, ABI3BP, ABRACL, ACAA2, ACACA, ACADVL, ACAT1, ACAT2, ACLY, ACO1, ACOT7, ACP1, ACP2, ACSL4, ACTA1, ACTA2, ACTB, ACTBL2, ACTG1, ACTL6A, ACTN1, ACTN4, ACTR10, ACTR1A, ACTR2, ACTR3, ACTR5, ACVR1, ACY1, ACYP1, ADAM10, ADAM15, ADAM17, ADAM9, ADAMTS1, ADGRG1, ADGRG4, ADGRG6, ADGRL2, ADH5, ADK, ADM, ADPRS, ADSL, ADSS2, AFAP1L2, AFDN, AGA, AGBL1, AGK, AGR2, AGRN, AGTPBP1, AGTRAP, AHCTF1, AHCY, AHCYL2, AHNAK, AHSA1, AHSG, AIDA, AIFM1, AIMP1, AIMP2, AK1, AK2, AK3, AKAP12, AKR1A1, AKR1B1, AKR1C3, AKR7A2, AKR7L, AKT2, ALCAM, ALDH1A1, ALDH1A3, ALDH3B1, ALDOA, ALDOC, ALPG, ALX4, ALYREF, AMOTL2, ANG, ANGPTL4, ANK2, ANKFY1, ANKRD30B, ANKZF1, ANO6, ANP32A, ANP32B, ANP32E, ANPEP, ANXA1, ANXA11, ANXA13, ANXA2, ANXA3, ANXA4, ANXA5, ANXA6, ANXA7, ANXA8, AP1B1, AP1G1, AP1M1, AP1S1, AP2A1, AP2A2, AP2B1, AP2M1, AP2S1, APCDD1, APEH, APEX1, API5, APLP2, APOA1, APOA2, APOC1, APOD, APOE, APOH, APOM, APP, APRT, AQP11, ARCN1, ARF1, ARF3, ARF4, ARF5, ARF6, ARHGAP1, ARHGAP24, ARHGAP4, ARHGDIA, ARHGEF1, ARL1, ARL3, ARL4C, ARL6IP1, ARL8B, ARPC1A, ARPC1B, ARPC2, ARPC3, ARPC5, ARPC5L, ARRDC1, ARSA, ARSF, ASAH1, ASB2, ASNS, ASRGL1, ASS1, ATF6B, ATIC, ATL3, ATOX1, ATP13A3, ATP1A1, ATP1B1, ATP1B3, ATP2B1, ATP2B3, ATP2B4, ATP5F1B, ATP6AP1, ATP6AP2, ATP6V0C, ATP6V0D1, ATP6V1A, ATP6V1C1, ATP6V1C2, ATRIP, ATRN, AXL, AZGP1, B2M, B3GALT6, B3GAT3, B3GNT7, B4GALNT4, B4GALT1, B4GALT4, B4GALT5, BABAM2, BAG2, BAG6, BAIAP2, BAIAP2L1, BANF1, BASP1, BAX, BCAM, BCAP31, BCAS1, BCAT1, BCAT2, BCCIP, BCR, BGN, BID, BKGD, BLMH, BLOC1S1, BLVRA, BLVRB, BMP1, BPNT1, BPNT2, BRD1, BRD9, BRI3, BROX, BSG, BST2, BTBD16, BTD, BUB3, BZW1, BZW2, C11orf68, C19orf18, C1QBP, C1QTNF3, C1R, C1orf50, C3, CA11, CA2, CA8, CAB39, CACHD1, CACNA2D1, CACYBP, CAD, CADM1, CALM2, CALR, CALU, CAMK2D, CAMK2G, CAND1, CAND2, CANT1, CANX, CAP1, CAPG, CAPN1, CAPN2, CAPN5, CAPN7, CAPNS1, CAPZA1, CAPZA2, CAPZB, CARHSP1, CARS1, CASP14, CAST, CAT, CAV1, CAV2, CAVIN1, CAVIN2, CBFB, CBR1, CBR3, CBS, CBX1, CBX3, CBX5, CC2D1A, CCAR2, CCBE1, CCDC110, CCDC125, CCDC141, CCDC15, CCDC22, CCDC25, CCDC27, CCDC3, CCDC6, CCDC80, CCDC87, CCDC88B, CCM2, CCN1, CCN2, CCNY, CCNYL1, CCT2, CCT3, CCT4, CCT5, CCT6A, CCT7, CCT8, CD109, CD151, CD276, CD44, CD46, CD47, CD55, CD59, CD5L, CD63, CD68, CD70, CD81, CD82, CD9, CD93, CD99, CD99L2, CDAN1, CDC16, CDC37, CDC42, CDC42SE1, CDC42SE2, CDC50A, CDCP1, CDH1, CDH2, CDH3, CDIP1, CDK10, CDK2, CDK3, CDK6, CDV3, CEL, CELSR1, CELSR2, CEP170, CEP55, CES1, CFAP20, CFAP263, CFAP45, CFB, CFD, CFH, CFI, CFL1, CFL2, CGNL1, CGREF1, CHADL, CHD2, CHID1, CHMP1A, CHMP1B, CHMP2A, CHMP2B, CHMP4A, CHMP4B, CHMP5, CHMP6, CHORDC1, CHST14, CIAO1, CIB1, CIRBP, CKB, CKMT1A, CKMT2, CLCN7, CLDN1, CLDN10, CLDN12, CLDN3, CLDN4, CLDN6, CLDN7, CLDN9, CLDND1, CLEC11A, CLIC1, CLIC3, CLIC4, CLN5, CLNS1A, CLSTN1, CLSTN3, CLTB, CLTC, CLU, CMBL, CMPK1, CMTM1, CMTM7, CNBP, CNDP1, CNDP2, CNGB1, CNN2, CNOT12, CNOT7, CNP, CNPY2, COCH, COL11A1, COL12A1, COL16A1, COL17A1, COL18A1, COL1A1, COL27A1, COL4A2, COL4A5, COL5A2, COL5A3, COL6A1, COL6A2, COL7A1, COLGALT1, COMMD1, COMMD2, COMMD3, COPA, COPB1, COPB2, COPE, COPG1, COPG2, COPS2, COPS3, COPS4, COPS5, COPS6, COPS7A, COPS7B, COPS8, COPZ1, COQ6, CORO1B, CORO1C, COTL1, CP, CPA4, CPD, CPE, CPNE1, CPNE2, CPNE3, CPNE8, CPQ, CPVL, CRABP2, CRIM1, CRIP1, CRIP2, CRK, CRKL, CRNN, CRPPA, CRTAP, CRYAB, CRYZ, CS, CSE1L, CSF1, CSNK1A1L, CSNK1E, CSNK2A1, CSNK2A2, CSPG4, CSRP1, CST3, CST6, CSTA, CSTB, CTBS, CTHRC1, CTNNA1, CTNND1, CTNND2, CTPS1, CTSA, CTSB, CTSC, CTSD, CTSF, CTSH, CTSL, CTSV, CTSZ, CTTN, CUL1, CUL4A, CUTA, CWF19L2, CXADR, CXCL10, CXCL14, CXCL16, CYB5B, CYB5R2, CYCS, CYFIP1, CYP4V2, CYRIB, CYSTM1, DAG1, DARS1, DBI, DCAF7, DCD, DCPH1, DCPS, DCTD, DCTN1, DCTN2, DCTN3, DCTN5, DCTPP1, DCUN1D1, DCXR, DDAH1, DDAH2, DDB1, DDR1, DDRGK1, DDT, DDX17, DDX3X, DDX5, DDX6, DEFA1, DENND2A, DENND4C, DENR, DERA, DHX15, DHX32, DHX9, DIP2B, DIP2C, DIPK2A, DKK1, DKK2, DKK3, DLAT, DLD, DLG1, DLST, DMD, DNAAF5, DNAH11, DNAH6, DNAJA1, DNAJA2, DNAJB1, DNAJB11, DNAJB6, DNAJC13, DNAJC15, DNAJC5, DNAJC7, DNAJC8, DNAJC9, DNASE1L1, DNASE2, DNM2, DNMT3A, DNPEP, DNPH1, DOC2A, DPP3, DPP7, DPYSL2, DRG1, DSC2, DSC3, DSG1, DSG2, DSP, DSTN, DTD1, DTYMK, DUSP23, DUT, DYNC1H1, DYNC1I2, DYNC1LI1, DYNLL1, DYNLL2, DYNLT1, DYNLT3, DZANK1, ECE1, ECH1, ECHS1, ECI1, ECM1, ECPAS, EDF1, EDIL3, EEF1A1, EEF1A2, EEF1B2, EEF1D, EEF1E1, EEF1G, EEF2, EEPD1, EFCAB5, EFEMP1, EFHD2, EFNA5, EFNB1, EFR3A, EFTUD2, EGFR, EGLN3, EHD1, EHD2, EHD3, EHD4, EHMT2, EIF1, EIF1AD, EIF1AY, EIF1B, EIF2AK2, EIF2B1, EIF2B2, EIF2S1, EIF2S3, EIF3A, EIF3B, EIF3C, EIF3D, EIF3E, EIF3F, EIF3G, EIF3H, EIF3I, EIF3J, EIF3K, EIF3L, EIF3M, EIF4A1, EIF4A2, EIF4A3, EIF4E, EIF4G1, EIF4G2, EIF4H, EIF5, EIF5A, EIF5A2, EIF6, ELAVL1, ELOB, ELOC, EMB, EMD, EML4, EMP3, ENDOD1, ENG, ENO1, ENO2, ENO3, ENOPH1, ENPP1, EPB41L2, EPB41L4B, EPCAM, EPDR1, EPHA10, EPHA2, EPHA5, EPHA7, EPHB2, EPHB4, EPPK1, EPRS1, EPS15, EPS8, ERAP1, ERAP2, ERBB4, ERH, ERO1A, ERP29, ERP44, ESCO2, ESD, ESYT1, ETF1, ETFA, EVA1B, EVI5L, EXOC4, EXOC8, EXOSC6, EXPH5, EXT1, EXT2, EXTL2, EZR, F11R, F2, F2RL1, F3, F5, F7, FABP5, FAH, FAHD1, FAHD2B, FAM168A, FAM184A, FAM20B, FAM234A, FAM3A, FAM3C, FARSA, FARSB, FASN, FAT2, FAT4, FAXC, FBL, FBLN1, FBLN2, FBN1, FBXO17, FBXO2, FBXO6, FDPS, FEN1, FERMT2, FGFBP1, FGFR1, FGFRL1, FH, FHDC1, FHL2, FIGNL1, FJX1, FKBP1A, FKBP2, FKBP3, FKBP4, FLG, FLG2, FLNA, FLNB, FLNC, FLOT1, FLOT2, FMNL2, FN1, FN3K, FN3KRP, FNBP1, FNTA, FOXL2NB, FRAS1, FSCN1, FST, FSTL1, FSTL3, FTH1, FTL, FUCA1, FUCA2, G3BP1, G6PD, GAA, GABARAP, GABARAPL1, GAL3ST2, GALM, GALNS, GALNT1, GALNT2, GALNT7, GALNTL6, GANAB, GAPDH, GART, GAS6, GATM, GBA1, GBF1, GBP1, GC, GCLC, GCN1, GCNT1, GCNT2, GDF15, GDI1, GDI2, GET4, GFPT1, GFUS, GGCT, GGH, GID4, GIPC1, GIPC3, GJA1, GJC1, GLA, GLB1, GLG1, GLIPR2, GLO1, GLOD4, GLRX3, GLUD1, GLUL, GM2A, GMFB, GMPR2, GMPS, GNA11, GNA12, GNA13, GNA15, GNAI2, GNAI3, GNAQ, GNAS, GNB1, GNB2, GNB4, GNE, GNG10, GNG12, GNG5, GNPDA1, GNPDA2, GNPNAT1, GNPTG, GNS, GOLGA3, GOLGA7, GOLM1, GOT1, GOT2, GPC1, GPC4, GPHN, GPI, GPN1, GPRC5A, GPRC5C, GPS1, GPX4, GRB2, GREB1, GRHPR, GRK5, GRN, GRPEL1, GRWD1, GSN, GSR, GSS, GSTM3, GSTO1, GSTP1, GSTT1, GUSB, GYG1, H1-0, H1-2, H1-3, H1-4, H1-5, H2AC1, H2AC12, H2AC18, H2AC21, H2AC25, H2AC8, H2AJ, H2AZ2, H2BC12L, H2BC21, H2BC5, H3-3A, H3-5, H3-7, H3C12, H3C14, H4C2, HABP2, HADH, HAPLN3, HARS1, HAT1, HBA2, HBB, HBD, HDAC1, HDDC2, HDGF, HDLBP, HEBP2, HEG1, HELZ2, HERC4, HEXA, HEXB, HIBADH, HIBCH, HIKESHI, HINT1, HINT2, HLA-A, HLA-B, HLA-C, HLA-DQA1, HM13, HMBS, HMCN1, HMGA1, HMGB1, HMGB2, HMGB3, HMGCS1, HNRNPA0, HNRNPA1, HNRNPA2B1, HNRNPA3, HNRNPAB, HNRNPC, HNRNPCL1, HNRNPD, HNRNPDL, HNRNPF, HNRNPH1, HNRNPH3, HNRNPK, HNRNPL, HNRNPM, HNRNPR, HNRNPU, HP, HPCAL1, HPR, HPRT1, HPSE, HPX, HRAS, HRG, HRH4, HSD17B10, HSD17B4, HSP90AA1, HSP90AB1, HSP90B1, HSPA13, HSPA1A, HSPA1B, HSPA1L, HSPA4, HSPA5, HSPA8, HSPA9, HSPB1, HSPBP1, HSPD1, HSPE1, HSPG2, HSPH1, HTATIP2, HTRA1, HUWE1, HYOU1, IAH1, IARS1, ICAM1, ICAM5, ICE1, ICOSLG, IDE, IDH1, IDH3G, IDI1, IDS, IER3IP1, IFI30, IFITM2, IFITM3, IFT140, IFT25, IGF1R, IGF2, IGF2BP1, IGF2BP2, IGF2R, IGFBP2, IGFBP3, IGFBP4, IGFBP5, IGFBP6, IGFBP7, IGFBPL1, IGK, IGL, IGSF8, IL18, IL1RN, IL6ST, ILF2, ILF3, IMPA1, IMPDH2, IMPG1, INF2, INHBA, INHBB, INPP1, INPP5A, INS, IPO4, IPO5, IPO7, IPO9, IQGAP1, ISG15, ISOC1, ISYNA1, ITGA2, ITGA3, ITGA5, ITGA6, ITGAV, ITGB1, ITGB3, ITGB4, ITGB5, ITGBL1, ITM2B, ITSN2, IVL, IYD, JAK1, JAM3, JMJD1C, JUP, KANK1, KANSL3, KARS1, KATNIP, KCMF1, KCNH7, KCNK10, KCNMA1, KCTD12, KDELR1, KHDRBS2, KHNYN, KIAA0319L, KIAA1549, KIAA1549L, KIF23, KIF5B, KIFBP, KIRREL1, KLC2, KLK10, KLK11, KLK5, KLK6, KLK7, KLK8, KLK9, KLKB1, KNTC1, KPNA1, KPNA2, KPNA4, KPNA6, KPNB1, KRAS, KRIT1, KTN1, KYAT3, L1CAM, LACTB2, LAMA1, LAMA3, LAMA4, LAMA5, LAMB1, LAMB2, LAMB3, LAMC1, LAMC2, LAMP1, LAMP2, LAMTOR1, LAMTOR2, LAMTOR3, LANCL1, LAP3, LARP1, LARS1, LASP1, LCN2, LDHA, LDHAL6A, LDHAL6B, LDHB, LDLR, LFNG, LGALS1, LGALS3, LGALS3BP, LGALS7, LGALS8, LGMN, LHFPL2, LIMS1, LIN37, LIN7C, LIPA, LIPG, LMAN2, LMNA, LMNB2, LNPEP, LOXL2, LRIG1, LRP1, LRP5, LRP8, LRPPRC, LRRC1, LRRC15, LRRC47, LRRC57, LSAMP, LSM2, LSM4, LSM6, LSM8, LSR, LTA4H, LTBP1, LTBP2, LTBP3, LTBP4, LTF, LXN, LY6E, LY6G5B, LYN, LYNX1, LYPLA1, LYPLA2, LYPLAL1, LYZ, MACROH2A1, MAD2L1, MAGOH, MAGOHB, MALL, MAN1B1, MAN2A1, MAN2B1, MAN2B2, MANBA, MANEAL, MANF, MAP1LC3A, MAP1LC3B2, MAP2, MAP2K1, MAP4, MAP4K4, MAPK1, MAPK6, MAPRE1, MARCKS, MARCKSL1, MARVELD1, MAT2A, MAT2B, MATN2, MATN3, MBTPS1, MCAM, MCM2, MCM3, MCM5, MCM6, MCM7, MCTS1, MDC1, MDH1, MDH2, MDK, ME1, ME2, MEAK7, MEF2B, MEGF8, MELTF, MEMO1, MEST, MET, METAP2, METRN, METRNL, MFAP5, MFGE8, MFSD1, MGAT1, MGAT5, MGRN1, MICAL3, MICB, MIF, MIF4GD, MINPP1, MITD1, MIX23, MMP14, MMP2, MMP7, MMP9, MOB1A, MOB4, MOCS2, MORC4, MOV10, MPHOSPH10, MPI, MPP1, MPZL1, MRC2, MRPL51, MRTO4, MSLN, MSN, MTAP, MTHFD1, MTMR3, MTPN, MTREX, MUC1, MUC15, MUC16, MUC19, MUC5AC, MVB12A, MVB12B, MVP, MXRA5, MXRA8, MYADM, MYBBP1A, MYCBP2, MYD88, MYDGF, MYG1, MYH1, MYH10, MYH9, MYL6, MYL6B, MYLIP, MYO10, MYO1B, MYO1C, MYO6, MYO7B, MYOF, MYOM3, N4BP1, NAA10, NAA15, NAA25, NAA50, NACA, NACA2, NAGA, NAGK, NAGLU, NAMPT, NANS, NAP1L1, NAP1L4, NAPA, NAPG, NARS1, NAV2, NAXE, NCAPD2, NCAPG, NCF2, NCKAP1, NCOR2, NCSTN, NDST1, NDUFAF2, NECTIN2, NEDD4, NEDD4L, NEDD8, NEO1, NES, NEU1, NF2, NHERF1, NHP2, NIBAN2, NID1, NIF3L1, NINJ1, NIT1, NIT2, NLE1, NME2, NME3, NMT2, NNMT, NOLC1, NOMO1, NONO, NOP56, NOTCH1, NOTCH2, NOTCH3, NPC2, NPEPPS, NPLOC4, NPM1, NPM3, NPNT, NPTN, NPW, NQO2, NR6A1, NRAS, NRBP1, NRDC, NRG1, NRP1, NRP2, NSDHL, NSFL1C, NSUN2, NT5C, NT5C2, NT5C3A, NT5DC1, NT5E, NTN1, NTN4, NTSR1, NUCB1, NUCB2, NUCLEOLIN, NUDC, NUDCD1, NUDCD2, NUDT1, NUDT16, NUDT2, NUDT21, NUDT3, NUDT5, NUMA1, NUTF2, NXPE3, OAF, OAT, OCLN, OFD1, OGA, OGT, OLA1, OLFML2A, OSGEP, OSMR, OSTF1, OTUB1, OVCA2, P3H1, P3H4, P4HA1, P4HB, PA2G4, PABPC1, PABPC4, PABPC5, PACSIN2, PACSIN3, PAFAH1B1, PAFAH1B2, PAFAH1B3, PAICS, PAK2, PAK3, PAK4, PAM, PARK7, PARP1, PARP2, PARP4, PARVA, PBDC1, PCBD1, PCBP1, PCBP2, PCDHGC3, PCK2, PCMT1, PCNA, PCNT, PCOLCE2, PCSK9, PCYT2, PDAP1, PDCD10, PDCD5, PDCD6, PDCD6IP, PDE4D, PDGFA, PDIA3, PDIA4, PDIA6, PDLIM1, PDXK, PEBP1, PEDS1-UBE2V1, PEF1, PEPD, PERP, PEX1, PFAS, PFDN1, PFDN2, PFDN4, PFDN5, PFDN6, PFKP, PFN1, PFN2, PGAM2, PGD, PGK1, PGLS, PGM1, PGM2, PGM3, PGP, PGRMC2, PHF21B, PHF5A, PHGDH, PHKB, PHLDA1, PHLDA2, PHLDA3, PHPT1, PI3, PI4K2A, PIGB, PIN4, PIP4K2C, PIR, PITHD1, PITPNA, PITPNB, PKD1, PKM, PLA2G15, PLA2R1, PLAC8, PLAU, PLCB3, PLCD3, PLCG1, PLEC, PLEKHA6, PLEKHB2, PLEKHG3, PLIN3, PLOD1, PLOD2, PLOD3, PLP2, PLPBP, PLS1, PLS3, PLSCR1, PLSCR3, PLTP, PLXNA1, PLXNA3, PLXNB2, PLXNB3, PLXND1, PNPO, PNRC1, POFUT1, POLD1, POLE, POLI, POLR1C, POLR2C, POLR2E, POLR2H, POMK, POMP, POP1, POP5, POTEE, POTEF, PPA1, PPA2, PPAT, PPCS, PPIA, PPIB, PPIC, PPID, PPIE, PPIH, PPIL1, PPL, PPM1F, PPP1CA, PPP1CB, PPP1CC, PPP1R14A, PPP1R7, PPP2CA, PPP2R1A, PPP2R1B, PPP2R2B, PPP2R5D, PPP4C, PPP5C, PPP6C, PPT1, PRCP, PRDX1, PRDX2, PRDX3, PRDX4, PRDX5, PRDX6, PREP, PRICKLE3, PRKAA1, PRKACA, PRKACB, PRKAG1, PRKAG2, PRKAR1A, PRKAR2A, PRKCSH, PRKDC, PRMT1, PRMT5, PRNP, PROCR, PROS1, PRPF19, PRPF8, PRPS1, PRR15L, PRR30, PRSS22, PRSS23, PRSS8, PSAP, PSAPL1, PSAT1, PSEN1, PSEN2, PSIP1, PSMA1, PSMA2, PSMA3, PSMA4, PSMA5, PSMA6, PSMA7, PSMB1, PSMB10, PSMB2, PSMB3, PSMB4, PSMB5, PSMB6, PSMB7, PSMB8, PSMB9, PSMC1, PSMC2, PSMC3, PSMC4, PSMC5, PSMC6, PSMD1, PSMD10, PSMD11, PSMD12, PSMD13, PSMD14, PSMD2, PSMD3, PSMD5, PSMD6, PSMD7, PSMD8, PSMD9, PSME1, PSME2, PSME3, PSPH, PTBP1, PTGDS, PTGES3, PTGFRN, PTGR1, PTK2B, PTK7, PTP4A1, PTP4A2, PTPA, PTPRA, PTPRF, PTPRJ, PTPRK, PTPRS, PTPRZ1, PTTG1IP, PTX3, PURA, PURB, PVR, PXDN, PYCARD, PYGB, PYGL, PYGM, PZP, QDPR, QNG1, QPCT, QSOX1, QSOX2, RAB10, RAB11A, RAB11B, RAB13, RAB14, RAB15, RAB18, RAB1A, RAB1B, RAB21, RAB22A, RAB23, RAB27B, RAB28, RAB2A, RAB2B, RAB31, RAB32, RAB33B, RAB34, RAB35, RAB40C, RAB4A, RAB4B, RAB5A, RAB5B, RAB5C, RAB6A, RAB6B, RAB7A, RAB8A, RAB8B, RAC1, RAC2, RAC3, RACGAP1, RACK1, RAD50, RAE1, RALA, RALB, RALY, RAN, RANBP1, RANBP9, RANGAP1, RAP1A, RAP1B, RAP2A, RAP2B, RAP2C, RARS1, RASA3, RB1, RBBP4, RBBP7, RBBP9, RBM18, RBM3, RBM8A, RBMX, RBMXL3, RBP1, RBP4, RBX1, RCC2, RCN1, RDX, RECQL, REEP6, REPS2, REST, REV3L, REXO2, RFFL, RGMB, RGS19, RGS20, RHEB, RHOA, RHOB, RHOC, RHOF, RHOG, RHOV, RHPN2, RIC8A, RIDA, RMC1, RNASE4, RND3, RNF17, RNF213, RNF32, RNFT2, RNH1, RNPC3, RNPEP, RO60, ROBO1, ROR1, RP2, RPA1, RPA2, RPA3, RPAP3, RPE, RPL10, RPL10A, RPL11, RPL12, RPL13, RPL13A, RPL14, RPL15, RPL17, RPL18, RPL18A, RPL19, RPL21, RPL22, RPL23, RPL23A, RPL24, RPL26, RPL26L1, RPL27, RPL27A, RPL28, RPL29, RPL3, RPL30, RPL31, RPL32, RPL34, RPL35, RPL35A, RPL36, RPL36A, RPL37, RPL37A, RPL38, RPL4, RPL5, RPL6, RPL7, RPL7A, RPL8, RPL9, RPLP0, RPLP1, RPLP2, RPP14, RPRD1B, RPRD2, RPS10, RPS11, RPS12, RPS13, RPS14, RPS15, RPS15A, RPS16, RPS17, RPS18, RPS19, RPS2, RPS20, RPS21, RPS23, RPS24, RPS25, RPS27, RPS27A, RPS27L, RPS28, RPS29, RPS3, RPS3A, RPS4X, RPS5, RPS6, RPS7, RPS8, RPS9, RPSA, RRAS, RRAS2, RREB1, RRM1, RRM2, RSPO2, RSU1, RTCB, RTN3, RTN4, RTRAF, RUVBL1, RUVBL2, RXRB, S100A10, S100A11, S100A13, S100A14, S100A16, S100A2, S100A4, S100A6, S100A8, S100A9, S100P, SAA1, SAA4, SAR1A, SBDS, SCAF4, SCAMP1, SCAMP2, SCAMP3, SCAMP4, SCAPER, SCARB1, SCARB2, SCD, SCIN, SCN10A, SCPEP1, SCRIB, SCRN1, SDC1, SDC2, SDC4, SDCBP, SDCBP2, SDF4, SDK1, SEC13, SEC14L1, SEC16B, SEC22B, SEC23A, SEC23B, SEC23IP, SEC24C, SEC31A, SEC31B, SECTM1, SELENOF, SEMA3A, SEMA3C, SEMA3F, SEMA4B, SEMA6C, SEMA7A, SENP6, SEPHS1, SEPTIN11, SEPTIN7, SEPTIN9, SERBP1, SERINC1, SERINC3, SERINC5, SERPINA5, SERPINB1, SERPINB10, SERPINB13, SERPINB2, SERPINB3, SERPINB4, SERPINB5, SERPINB6, SERPINB7, SERPINC1, SERPINE1, SERPINE2, SERPING1, SERPINH1, SERPINI1, SET, SEZ6L2, SF3A3, SF3B1, SF3B3, SF3B5, SF3B6, SFN, SFPQ, SFRP1, SFT2D2, SFTPD, SGCE, SGSM2, SGTA, SH3BGRL, SH3BGRL3, SH3BP4, SH3GL1, SHISA4, SHMT2, SHROOM3, SIL1, SKIC2, SKIC8, SKP1, SLC12A2, SLC12A7, SLC16A1, SLC16A3, SLC1A4, SLC1A5, SLC23A2, SLC26A2, SLC29A1, SLC2A1, SLC2A6, SLC30A1, SLC31A1, SLC35B2, SLC35F2, SLC35F6, SLC38A1, SLC38A2, SLC39A1, SLC39A14, SLC39A6, SLC3A2, SLC44A1, SLC44A2, SLC4A7, SLC52A2, SLC5A3, SLC5A6, SLC6A16, SLC6A6, SLC7A1, SLC7A5, SLC7A6, SLC8A1, SLC9A2, SLCO4A1, SLIRP, SLIT2, SLPI, SMARCC1, SMC1A, SMC2, SMC3, SMC4, SMCHD1, SMG6, SMIM7, SMS, SNAP23, SNAP91, SND1, SNRNP200, SNRNP70, SNRPA1, SNRPB, SNRPB2, SNRPD1, SNRPD2, SNRPD3, SNRPE, SNRPF, SNRPG, SNTB2, SNU13, SNX12, SNX17, SNX3, SNX9, SOD1, SOD2, SOD3, SORD, SORL1, SPAG6, SPARC, SPARCL1, SPAST, SPATA7, SPG21, SPINT1, SPINT2, SPNS1, SPON2, SPPL2C, SPR, SPRR1A, SPRR1B, SPRR2G, SPRR3, SPRY4, SPTAN1, SPTBN1, SPTBN2, SPTBN5, SQSTM1, SRC, SRCAP, SRGAP2, SRI, SRM, SRMS, SRP14, SRP19, SRP68, SRP72, SRP9, SRPX2, SRRM1, SRRM2, SRRM4, SRSF1, SRSF2, SRSF3, SRSF7, SRSF9, SSB, SSBP1, SSC5D, SSU72, ST13, ST14, STAM, STARD10, STAT1, STAT3, STC2, STIM2, STIP1, STK36, STMN1, STOM, STRAP, STX12, STX2, STX3, STX4, STX7, STX8, STXBP1, STXBP2, STXBP3, SUB1, SUCLG2, SULF2, SULT2B1, SUMF2, SUPT16H, SUPT5H, SUSD2, SVEP1, SWAP70, SYCP1, SYK, SYNCRIP, SYNE1, SYNGR2, SYNJ2, TACC2, TACO1, TACSTD2, TAGLN, TAGLN2, TALDO1, TARDBP, TARS1, TATDN1, TAX1BP3, TBC1D10B, TBCB, TBCD, TBR1, TCIRG1, TCN2, TCOF1, TCP1, TDRD1, TDRD7, TEKT2, TENT5D, TEX15, TEX36, TFG, TFPI, TFRC, TGFB1, TGFB2, TGFBI, TGM3, THBD, THBS1, THBS2, THBS3, THSD7A, THUMPD1, THY1, TIGAR, TIMM50, TIMP1, TIMP2, TIMP3, TINAGL1, TIPARP, TIPRL, TJP1, TK1, TKFC, TKT, TLL2, TLN1, TM4SF1, TM4SF18, TM9SF4, TMBIM1, TMCC2, TMED10, TMED2, TMED7, TMEM109, TMEM132A, TMEM214, TMEM50A, TMEM50B, TMEM51, TMOD3, TMPO, TNC, TNFAIP2, TNFRSF12A, TNPO1, TNPO3, TOLLIP, TOM1L1, TOMM34, TOP1, TOP2A, TOR1B, TOR4A, TP53I3, TPBG, TPD52L2, TPI1, TPM1, TPM2, TPM3, TPM4, TPMT, TPP1, TPP2, TPRG1L, TPT1, TRAP1, TRAPPC3, TRHDE, TRIM23, TRIM25, TRIM28, TRIM29, TRIM4, TRIM47, TRIM5, TRIM56, TRIP11, TRMT112, TSG101, TSN, TSNAX, TSPAN1, TSPAN14, TSPAN15, TSPAN4, TSPAN5, TSPAN6, TSPAN9, TSR1, TTBK1, TTLL3, TTN, TTYH2, TTYH3, TUBA1A, TUBA1B, TUBA1C, TUBA3C, TUBA4A, TUBA4B, TUBB, TUBB2A, TUBB2B, TUBB3, TUBB4B, TUBB6, TUBGCP2, TUFM, TUSC2, TWF1, TWF2, TXN, TXNDC12, TXNDC17, TXNDC5, TXNL1, TXNRD1, TYMS, U2AF2, UAP1, UBA1, UBA2, UBA5, UBA52, UBASH3B, UBC, UBE2C, UBE2D2, UBE2D3, UBE2D4, UBE2H, UBE2I, UBE2K, UBE2L3, UBE2M, UBE2N, UBE2V1, UBE2V2, UBE2Z, UBL5, UBR1, UBR4, UBTD1, UBXN1, UCHL1, UCHL3, UEVLD, UFM1, UGDH, UGGT1, UGP2, ULBP2, ULBP3, ULK1, UNC13D, UNC5C, UPF1, UPP1, UQCC1, UROD, USO1, USP14, USP24, USP6, UTF1, UTRN, UVRAG, UXS1, VAMP3, VAMP4, VAMP5, VAMP7, VAMP8, VAPA, VAPB, VARS1, VASN, VASP, VAT1, VBP1, VCAN, VCL, VCP, VGF, VIM, VPS13A, VPS13C, VPS16, VPS18, VPS25, VPS26A, VPS28, VPS29, VPS35, VPS35L, VPS36, VPS37B, VPS37C, VPS45, VPS4A, VPS4B, VSIG8, VTA1, VTN, VWA1, WARS1, WDR1, WDR26, WDR5, WDR77, WDR82, WDR91, WNT2B, WNT4, XAGE1B, XPO1, XPO5, XPO7, XPOT, XRCC5, XRCC6, XXYLT1, XYLT2, YARS1, YBX1, YES1, YKT6, YWHAB, YWHAE, YWHAG, YWHAH, YWHAQ, YWHAZ, ZC3H13, ZC3H14, ZC3H15, ZC3HAV1, ZDHHC5, ZFYVE27, ZMPSTE24, ZMYM2, ZNF235, ZNF382, ZNF592, ZNF607, ZNF608, ZNF878, ZNF99, ZNRD2, ZPR1, ZRANB2, ZSCAN16

Column: 12953_2014_50_MOESM2_ESM.xlsx-2_data_compilation-HPDE_or_Panc_versus_human_Vesiclepedia_june2013
Genes (1390): A2M, A2ML1, AARS1, AASDHPPT, ABCC1, ABCC9, ABCG2, ABHD14B, ABI3BP, ACAA2, ACADVL, ACAT1, ACAT2, ACLY, ACO1, ACOT7, ACP1, ACP2, ACSL4, ACTA1, ACTA2, ACTB, ACTBL2, ACTG1, ACTL6A, ACTN1, ACTN4, ACTR1A, ACTR2, ACTR3, ACY1, ADAM10, ADAM9, ADAMTS1, ADGRG4, ADGRL2, ADH5, ADK, ADSL, ADSS2, AFDN, AGR2, AGRN, AHCTF1, AHCY, AHNAK, AHSA1, AHSG, AIDA, AK1, AK2, AK3, AKAP12, AKR1A1, AKR1B1, AKR7A2, ALCAM, ALDH1A1, ALDH1A3, ALDH3B1, ALDOA, ALDOC, ANG, ANGPTL4, ANKFY1, ANO6, ANP32B, ANPEP, ANXA1, ANXA11, ANXA13, ANXA2, ANXA3, ANXA4, ANXA5, ANXA6, ANXA7, ANXA8, AP1B1, AP1G1, AP1M1, AP1S1, AP2A1, AP2A2, AP2B1, AP2M1, AP2S1, APEH, APEX1, APLP2, APOA1, APOA2, APOD, APOE, APOH, APP, APRT, ARCN1, ARF1, ARF3, ARF4, ARF5, ARF6, ARHGAP1, ARHGAP4, ARHGDIA, ARHGEF1, ARL3, ARL8B, ARPC1A, ARPC1B, ARPC2, ARPC3, ARPC5, ARPC5L, ARRDC1, ARSF, ASAH1, ASNS, ASS1, ATIC, ATL3, ATP1A1, ATP1B1, ATP1B3, ATP2B1, ATP2B3, ATP2B4, ATP5F1B, ATP6AP1, ATP6AP2, ATP6V0C, ATP6V0D1, ATP6V1A, ATP6V1C1, ATP6V1C2, ATRN, AXL, AZGP1, B2M, B3GAT3, B4GALT1, B4GALT4, BAIAP2, BAIAP2L1, BASP1, BAX, BCAM, BCR, BGN, BKGD, BLMH, BLVRA, BLVRB, BSG, BST2, BUB3, C19orf18, C1QBP, C1QTNF3, C1R, C3, CA2, CAB39, CACNA2D1, CACYBP, CAD, CALM2, CALR, CALU, CAMK2D, CAMK2G, CAND1, CANX, CAP1, CAPG, CAPN1, CAPN2, CAPN5, CAPN7, CAPNS1, CAPZA1, CAPZA2, CAPZB, CARS1, CASP14, CAT, CAV1, CAVIN1, CBR1, CBR3, CC2D1A, CCN1, CCNYL1, CCT2, CCT3, CCT4, CCT5, CCT6A, CCT7, CCT8, CD109, CD151, CD276, CD44, CD46, CD47, CD55, CD59, CD5L, CD63, CD70, CD81, CD82, CD9, CD99, CDC37, CDC42, CDCP1, CDH1, CEL, CFAP20, CFB, CFD, CFH, CFI, CFL1, CFL2, CHID1, CHMP1A, CHMP1B, CHMP2A, CHMP2B, CHMP4B, CHMP5, CHMP6, CHST14, CIB1, CKB, CLDN1, CLDN3, CLDN4, CLDN7, CLEC11A, CLIC1, CLIC3, CLIC4, CLSTN1, CLTC, CLU, CMBL, CMPK1, CNDP2, CNGB1, CNN2, CNOT12, CNP, COL12A1, COL18A1, COL1A1, COL4A2, COL5A2, COL6A1, COL6A2, COL7A1, COLGALT1, COPA, COPB1, COPB2, COPG2, COPS3, COPS4, COPS8, CORO1B, CORO1C, COTL1, CP, CPA4, CPD, CPNE1, CPNE2, CPNE3, CPNE8, CPVL, CRABP2, CRIP1, CRIP2, CRK, CRNN, CRTAP, CRYAB, CRYZ, CS, CSE1L, CSF1, CSNK2A1, CSNK2A2, CSPG4, CSRP1, CST3, CST6, CSTA, CSTB, CTNNA1, CTNND1, CTSA, CTSB, CTSC, CTSD, CTSL, CTSZ, CTTN, CUL4A, CUTA, CXADR, CXCL16, CYB5B, CYCS, CYFIP1, CYRIB, DAG1, DARS1, DBI, DCD, DCTN1, DCTN2, DCXR, DDAH1, DDAH2, DDB1, DDR1, DDT, DDX3X, DDX5, DDX6, DEFA1, DERA, DHX15, DHX9, DIP2B, DIP2C, DKK1, DKK3, DLD, DLG1, DNAH11, DNAJA1, DNAJA2, DNAJB1, DNAJB11, DNAJC13, DNAJC5, DNAJC7, DNASE1L1, DNM2, DNPEP, DNPH1, DPP3, DPYSL2, DSC2, DSG1, DSG2, DSP, DSTN, DUT, DYNC1H1, DYNLL1, ECE1, ECH1, ECHS1, ECM1, EDIL3, EEF1A1, EEF1A2, EEF1B2, EEF1D, EEF1E1, EEF1G, EEF2, EFEMP1, EFNB1, EFR3A, EFTUD2, EGFR, EHD1, EHD2, EHD3, EHD4, EIF2S1, EIF2S3, EIF3A, EIF3B, EIF3C, EIF3E, EIF3H, EIF3I, EIF4A1, EIF4A2, EIF4A3, EIF4E, EIF4G1, EIF4H, EIF5A, EIF6, ELAVL1, ELOC, EMB, EMP3, ENDOD1, ENG, ENO1, ENO2, ENO3, ENPP1, EPB41L2, EPCAM, EPHA2, EPHA5, EPHB2, EPHB4, EPPK1, EPRS1, EPS8, ERAP1, ERBB4, ERO1A, ERP29, ESD, ETFA, EXOC4, EXT1, EXT2, EZR, F11R, F2, F3, F5, F7, FABP5, FAH, FAM234A, FARSA, FASN, FAT2, FAT4, FBL, FBLN1, FBN1, FDPS, FEN1, FERMT2, FGFRL1, FH, FHL2, FIGNL1, FKBP1A, FKBP4, FLG, FLG2, FLNA, FLNB, FLNC, FLOT1, FLOT2, FN1, FSCN1, FST, FTH1, FTL, FUCA1, FUCA2, G6PD, GAA, GALM, GALNT2, GANAB, GAPDH, GART, GAS6, GBF1, GC, GCLC, GCN1, GCNT2, GDF15, GDI1, GDI2, GFPT1, GFUS, GGCT, GGH, GIPC1, GJA1, GLB1, GLG1, GLIPR2, GLO1, GLRX3, GLUD1, GLUL, GM2A, GNA11, GNA12, GNA13, GNA15, GNAI2, GNAI3, GNAQ, GNAS, GNB1, GNB2, GNB4, GNG12, GNG5, GNPDA1, GNPNAT1, GNPTG, GNS, GOLGA7, GOT1, GOT2, GPC1, GPC4, GPI, GPRC5A, GPRC5C, GPX4, GRB2, GRHPR, GRN, GSN, GSR, GSS, GSTM3, GSTO1, GSTP1, GUSB, H1-2, H1-5, H2AC1, H2AC12, H2AC18, H2AC21, H2AC25, H2AC8, H2AJ, H2AZ2, H2BC21, H2BC5, H3-3A, H3-5, H3C12, H3C14, H4C2, HADH, HAPLN3, HBA2, HBB, HBD, HEBP2, HEG1, HEXA, HEXB, HIBADH, HINT1, HLA-A, HLA-B, HLA-C, HLA-DQA1, HMGA1, HMGB1, HNRNPA1, HNRNPA2B1, HNRNPAB, HNRNPC, HNRNPCL1, HNRNPD, HNRNPF, HNRNPH1, HNRNPK, HNRNPL, HNRNPM, HNRNPR, HNRNPU, HP, HPCAL1, HPR, HPRT1, HPX, HRAS, HRG, HSD17B10, HSD17B4, HSP90AA1, HSP90AB1, HSP90B1, HSPA13, HSPA1A, HSPA1B, HSPA1L, HSPA4, HSPA5, HSPA8, HSPA9, HSPB1, HSPD1, HSPE1, HSPG2, HSPH1, HTATIP2, HTRA1, HUWE1, HYOU1, IARS1, ICAM1, ICAM5, IDE, IDH1, IDI1, IFI30, IFITM2, IFITM3, IFT140, IGF2R, IGFBP2, IGFBP3, IGFBP4, IGFBP6, IGFBP7, IGK, IGL, IGSF8, IL1RN, IL6ST, ILF2, ILF3, IMPA1, IMPDH2, INHBA, INHBB, IPO5, IPO7, IQGAP1, ITGA2, ITGA3, ITGA5, ITGA6, ITGAV, ITGB1, ITGB3, ITGB4, ITGB5, ITM2B, ITSN2, IVL, JAK1, JUP, KCTD12, KDELR1, KIF23, KIF5B, KLK5, KLK6, KPNB1, KRAS, KTN1, L1CAM, LACTB2, LAMA3, LAMA4, LAMA5, LAMB1, LAMB2, LAMB3, LAMC1, LAMC2, LAMP1, LAMP2, LAP3, LASP1, LCN2, LDHA, LDHAL6A, LDHAL6B, LDHB, LDLR, LFNG, LGALS1, LGALS3, LGALS3BP, LGALS7, LGALS8, LGMN, LHFPL2, LIN7C, LMAN2, LMNA, LNPEP, LOXL2, LRP1, LRPPRC, LRRC15, LRRC57, LSR, LTA4H, LTBP1, LTBP2, LTBP3, LTF, LXN, LY6G5B, LYN, LYPLA2, LYZ, MACROH2A1, MAN2A1, MAP4K4, MAPK1, MARCKS, MARCKSL1, MAT2A, MCAM, MDH1, MDH2, ME1, MEAK7, MEGF8, MELTF, MEST, METRNL, MFGE8, MGAT1, MGRN1, MICB, MIF, MINPP1, MITD1, MMP14, MMP2, MMP7, MMP9, MPZL1, MRC2, MSLN, MSN, MTAP, MTHFD1, MTPN, MUC1, MUC16, MUC5AC, MVB12A, MVB12B, MVP, MXRA5, MXRA8, MYADM, MYDGF, MYH10, MYH9, MYL6, MYL6B, MYO10, MYO1B, MYO1C, MYO6, MYOF, NACA, NAGK, NAGLU, NAMPT, NAP1L1, NAP1L4, NAPA, NAPG, NARS1, NCKAP1, NCSTN, NECTIN2, NEDD4, NEDD4L, NEDD8, NEU1, NHERF1, NIBAN2, NID1, NIT2, NME2, NNMT, NOMO1, NONO, NOTCH1, NOTCH2, NPEPPS, NPM1, NPNT, NPTN, NQO2, NRAS, NRP1, NT5C, NT5E, NUCB1, NUCB2, NUCLEOLIN, NUDC, NUDT5, NUTF2, OFD1, OLA1, OSTF1, OTUB1, P3H1, P4HA1, P4HB, PA2G4, PABPC1, PACSIN2, PACSIN3, PAFAH1B1, PAFAH1B2, PAFAH1B3, PAICS, PAM, PARK7, PARP1, PARP4, PARVA, PCBD1, PCBP1, PCBP2, PCK2, PCMT1, PCNA, PCSK9, PDCD10, PDCD5, PDCD6, PDCD6IP, PDGFA, PDIA3, PDIA4, PDIA6, PDLIM1, PDXK, PEBP1, PEDS1-UBE2V1, PEF1, PEPD, PFAS, PFKP, PFN1, PFN2, PGAM2, PGD, PGK1, PGLS, PGM1, PGM2, PGRMC2, PHGDH, PHPT1, PI4K2A, PIP4K2C, PITPNA, PKD1, PKM, PLAU, PLEC, PLEKHB2, PLEKHG3, PLOD1, PLOD2, PLOD3, PLP2, PLS1, PLS3, PLSCR1, PLSCR3, PLTP, PLXNA1, PLXNB2, PLXND1, POLR2E, POTEF, PPA1, PPIA, PPIB, PPL, PPP1CA, PPP1CB, PPP1CC, PPP1R7, PPP2CA, PPP2R1A, PPP2R1B, PPP2R5D, PPT1, PRCP, PRDX1, PRDX2, PRDX3, PRDX4, PRDX5, PRDX6, PREP, PRKACA, PRKACB, PRKAR2A, PRKCSH, PRKDC, PRMT1, PRNP, PROCR, PROS1, PRPS1, PRSS22, PRSS23, PRSS8, PSAP, PSAT1, PSMA1, PSMA2, PSMA3, PSMA4, PSMA5, PSMA6, PSMA7, PSMB1, PSMB10, PSMB2, PSMB3, PSMB4, PSMB5, PSMB6, PSMB7, PSMB8, PSMB9, PSMC1, PSMC2, PSMC4, PSMC5, PSMC6, PSMD1, PSMD10, PSMD11, PSMD12, PSMD13, PSMD14, PSMD2, PSMD3, PSMD5, PSMD6, PSMD7, PSME1, PSME2, PSME3, PTBP1, PTGES3, PTGFRN, PTGR1, PTK7, PTP4A2, PTPRA, PTPRF, PTPRJ, PTPRK, PTTG1IP, PTX3, PXDN, PYCARD, PYGB, PYGL, PZP, QDPR, QPCT, QSOX1, RAB10, RAB11A, RAB11B, RAB13, RAB14, RAB15, RAB18, RAB1A, RAB1B, RAB21, RAB22A, RAB23, RAB27B, RAB2A, RAB31, RAB32, RAB33B, RAB34, RAB35, RAB4A, RAB4B, RAB5A, RAB5B, RAB5C, RAB6A, RAB6B, RAB7A, RAB8A, RAB8B, RAC1, RAC2, RAC3, RACGAP1, RACK1, RAE1, RALA, RALB, RAN, RAP1A, RAP1B, RAP2A, RAP2B, RAP2C, RARS1, RBM3, RBM8A, RBMX, RBP4, RCC2, RDX, RHEB, RHOA, RHOB, RHOC, RHOF, RHOG, RIDA, RNH1, RNPEP, ROR1, RP2, RPL10, RPL10A, RPL11, RPL12, RPL13, RPL13A, RPL14, RPL15, RPL17, RPL18, RPL18A, RPL19, RPL21, RPL22, RPL23, RPL23A, RPL24, RPL26, RPL26L1, RPL27, RPL27A, RPL28, RPL29, RPL3, RPL30, RPL31, RPL32, RPL34, RPL35A, RPL36, RPL37A, RPL4, RPL5, RPL6, RPL7, RPL7A, RPL8, RPL9, RPLP0, RPLP1, RPLP2, RPS10, RPS11, RPS13, RPS14, RPS15A, RPS16, RPS17, RPS18, RPS19, RPS2, RPS20, RPS21, RPS24, RPS25, RPS27, RPS27A, RPS28, RPS29, RPS3, RPS3A, RPS4X, RPS5, RPS6, RPS7, RPS8, RPS9, RPSA, RRAS, RRAS2, RREB1, RRM1, RSU1, RTN3, RTN4, RUVBL1, RUVBL2, S100A10, S100A11, S100A13, S100A14, S100A16, S100A4, S100A6, S100A8, S100A9, S100P, SAA1, SAA4, SAR1A, SCAMP2, SCAMP3, SCARB1, SCARB2, SCIN, SCN10A, SCPEP1, SCRIB, SDC1, SDC2, SDC4, SDCBP, SDCBP2, SDF4, SDK1, SEC13, SEC22B, SEC23A, SEC23B, SEC24C, SEC31A, SECTM1, SEMA7A, SEPTIN11, SEPTIN7, SEPTIN9, SERBP1, SERINC1, SERINC5, SERPINA5, SERPINB1, SERPINB10, SERPINB2, SERPINB3, SERPINB4, SERPINB6, SERPINB7, SERPINE1, SERPINE2, SERPING1, SERPINH1, SET, SFN, SFPQ, SFRP1, SFT2D2, SH3BGRL, SH3BGRL3, SH3BP4, SHMT2, SLC12A2, SLC12A7, SLC16A1, SLC16A3, SLC1A4, SLC1A5, SLC29A1, SLC2A1, SLC30A1, SLC35F6, SLC38A1, SLC38A2, SLC39A14, SLC3A2, SLC44A1, SLC44A2, SLC5A6, SLC7A5, SLIT2, SLPI, SMC1A, SMC2, SMC3, SNAP23, SND1, SNRPD1, SNRPD2, SNRPD3, SNRPE, SNTB2, SNX12, SNX3, SNX9, SOD1, SOD2, SOD3, SORD, SORL1, SPARC, SPAST, SPON2, SPR, SPRR3, SPRY4, SPTAN1, SPTBN1, SQSTM1, SRC, SRI, SRM, SRPX2, SSBP1, ST13, ST14, STAT1, STC2, STIP1, STMN1, STOM, STX12, STX2, STX3, STX4, STX7, STXBP1, STXBP2, STXBP3, SUB1, SUCLG2, SUMF2, SUSD2, SVEP1, SYK, SYNCRIP, SYNE1, SYNGR2, TACSTD2, TAGLN, TAGLN2, TALDO1, TARS1, TAX1BP3, TCP1, TFG, TFPI, TFRC, TGFB1, TGFB2, TGFBI, TGM3, THBD, THBS1, THBS2, THY1, TIMP1, TIMP2, TIMP3, TINAGL1, TJP1, TKFC, TKT, TLN1, TM4SF1, TMBIM1, TMED10, TMED2, TMEM109, TMEM51, TNC, TNPO3, TOLLIP, TOR1B, TPBG, TPI1, TPM1, TPM2, TPM3, TPM4, TPP1, TPP2, TPRG1L, TRAP1, TRIM23, TSG101, TSN, TSNAX, TSPAN1, TSPAN14, TSPAN15, TSPAN4, TSPAN6, TSPAN9, TTLL3, TTN, TTYH3, TUBA1A, TUBA1B, TUBA1C, TUBA3C, TUBA4A, TUBA4B, TUBB, TUBB2A, TUBB2B, TUBB3, TUBB6, TUFM, TWF2, TXN, TXNDC17, TXNDC5, TXNRD1, U2AF2, UBA1, UBA52, UBC, UBE2D2, UBE2N, UBE2V1, UBE2V2, UBXN1, UCHL1, UEVLD, UGDH, UGP2, ULBP2, USO1, USP14, UTRN, UXS1, VAMP3, VAMP5, VAMP7, VAMP8, VAPA, VARS1, VASN, VASP, VAT1, VBP1, VCAN, VCL, VCP, VIM, VPS13C, VPS25, VPS26A, VPS28, VPS35, VPS36, VPS37B, VPS37C, VPS45, VPS4A, VPS4B, VTA1, VTN, VWA1, WARS1, WDR1, XPO1, XRCC5, XRCC6, YBX1, YES1, YWHAB, YWHAE, YWHAG, YWHAH, YWHAQ, YWHAZ, ZMPSTE24
